Paper: PMC6895611
Source: Rummagene, which extracts columns of genes from supplementary tables. Genes are given as human symbols even where the study used another organism, and not in the table's order.

Column: EMMM-11-e10849-s004.docx-0-Unnamed_0
Caption: Table EV2  Click here for additional data file
Genes (122): ADGRB1, AGTPBP1, AK4, AKAP17A, AKAP9, ANKIB1, ARAP1, ATP1A2, B3GNT3, BAG2, BCR, BCS1L, C2CD5, CAVIN3, CCDC85C, CCND1, CHAF1B, CHCHD2, CHTF18, CLIP4, CLTA, CMSS1, COL17A1, COL4A2, COX6A1, CSGALNACT2, CSRP2, CTPS1, CTPS2, DDX60L, DIABLO, EARS2, EIPR1, EPHX2, FN3K, FNBP1, GALNT6, GDA, GM2A, GPT2, GULP1, HLA-A, HMGN4, HSPA4L, IPO8, IRF9, ISCA2, LAMB1, LDAF1, LDLR, LSS, LYN, MMGT1, MPI, MRPL16, MYO1D, NAA35, NACA, NDUFB10, NDUFB8, NELFA, NGDN, NIPBL, NNMT, NOS1AP, NR2C2, PBRM1, PCM1, PCNA, PDHB, PET100, PITPNM1, PLS3, PRAME, PRDM10, PRKAR1A, PRPF18, PSMD5, PUDP, RAB11A, RAB7A, RBM6, RCAN1, RGPD3, RNF20, RNF220, RNMT, RPS7, RPUSD2, SAFB, SEC24B, SENP1, SETD3, SLC27A3, SMU1, SMYD5, SNIP1, SNX18, SQOR, SSB, SUMF1, TF, TIMM23, TMEM238, TNK1, TPM2, TPM3, TRABD, TRIT1, TRUB1, TTC7A, UNG, UPF1, USP10, WDFY1, WIZ, WWOX, XRCC1, ZBTB21, ZMYND11, ZNF280C, ZWINT
